Paper: PMC4240254
Source: Rummagene, which extracts columns of genes from supplementary tables. Genes are given as human symbols even where the study used another organism, and not in the table's order.

Column: cn5000919.nxml--TRP_channel_ionotropic_cannabinoid_receptor
Caption: Transient receptor potential vanilloid **1**  Summary of TRP Channel Ionotropic Cannabinoid Receptors and Their RegulatorsaTRPA1TRPM8TRPV1TRPV2TRPV3TRPV4
Genes (6): TRPV3, TRPM8, TRPA1, TRPV1, TRPV2, TRPV4
